Source: Rummagene, which extracts columns of genes from supplementary tables. Genes are given as human symbols even where the study used another organism, and not in the table's order.

Genes (10): APOA5, APOB, CETP, GCK, HNF1A, HNF4A, LDLR, LPL, MC4R, PCSK9
Column: 41467_2025_60339_MOESM3_ESM.xlsx-Supp_Data_2-Gene; 41467_2025_60339_MOESM3_ESM.xlsx-Supp_Data_2-Gene_-_ENSEMBL_ID; 41467_2025_60339_MOESM3_ESM.xlsx-Supp_Data_3-gene

Paper: PMC12141715
